Paper: PMC8276170
Source: Rummagene, which extracts columns of genes from supplementary tables. Genes are given as human symbols even where the study used another organism, and not in the table's order.

Column: Table_2.xlsx-Table_S3-Gene
Caption: Click here for additional data file
Genes (99): ACACA ACTR2 ACTR3 ADCY2 AKT1 AKT1S1 AP2M1 ARF1 ARHGDIA ARPC3 ATF1 CAB39 CAB39L CALR CAMK4 CDK1 CDK2 CDK4 CDKN1A CDKN1B CFL1 CLTC CSNK2B CXCR4 DAPP1 DDIT3 DUSP3 E2F1 ECSIT EGFR EIF4E FASLG GNA14 GRB2 GSK3B HRAS HSP90B1 IL2RG IRAK4 ITPR2 LCK MAP2K3 MAP2K6 MAP3K7 MAPK1 MAPK10 MAPK8 MAPK9 MAPKAP1 MKNK1 MKNK2 MYD88 NCK1 NFKBIB NGF NOD1 PAK4 PDPK1 PFN1 PIK3R3 PIKFYVE PIN1 PITX2 PLA2G12A PLCB1 PLCG1 PPP1CA PPP2R1B PRKAA2 PRKAG1 PRKAR2A PRKCB PTEN PTPN11 RAC1 RAF1 RALB RIPK1 RIT1 RPS6KA1 RPS6KA3 RPTOR SFN SLA SLC2A1 SMAD2 SQSTM1 STAT2 TBK1 THEM4 TIAM1 TNFRSF1A TRAF2 TRIB3 TSC2 UBE2D3 UBE2N VAV3 YWHAB

Column: Table_1.xlsx-KEA-Term
Caption: upregulation of the cell cycle, HH pathway, and BCC-associated genes ( Figure 1A , **Supplementary Data 1**)  Click here for additional data file
Genes (33): AKT1 ATM ATR AURKB CDK1 CDK11A CDK14 CDK15 CDK18 CDK2 CHEK1 CSNK1D CSNK1E CSNK2A1 CSNK2A2 DYRK2 GSK3B LIMK1 MAP3K10 MAPK1 MAPK10 MAPK14 MAPK9 PLK1 PRKACG PRKCB PRKDC RPS6KA1 RPS6KA5 TSSK6 TTK VRK1 ZAP70
